Gene lists read by software from the paper's tables and supplementary files (Rummagene). Names were converted to human gene symbols, whatever the organism studied; row order is not kept.

Genes (9): C12orf57, C2, C3, C4A, C6, C7, C9, POLR3F, TBL1XR1
Column: 41467_2021_24395_MOESM10_ESM.xlsx-Sheet1-Unnamed_2; 41467_2021_24395_MOESM10_ESM.xlsx-Sheet1-Unnamed_11; 41467_2021_24395_MOESM10_ESM.xlsx-Sheet2-Unnamed_6; 41467_2021_24395_MOESM10_ESM.xlsx-Sheet2-Unnamed_13
Caption: different species and between the closely related species. Despite the high intraspecific match—females of 3**6**  Supplementary Data 6

Paper: PMC8260797
